Paper: PMC4864212
Gene lists read by software from the paper's tables and supplementary files (Rummagene). Names were converted to human gene symbols, whatever the organism studied; row order is not kept.

Column: main.nxml--Cytokine_gene
Caption: alleles, genotypes and haplotypes for 22 SNPs were located in 13 cytokine/cytokine receptors genes (**Table 1**)  List of the investigated cytokine SNPsIL1AIL1B+ 3962C > TIL1R1IL1RNIL4RAIL12BIFNGTGFB1codon 25G > CTNF− 238G > AIL2+ 166G > TIL4− 590C > T− 33 T > CIL6nt565G > AIL10− 819C > T− 592C > A
Genes (13): IL1RN, IL12B, IL1R1, TGFB1, IL2, IL6, IL1B, TNF, IFNG, IL4, IL1A, IL10, IL4R

Column: main.nxml--Polymorphism
Genes (13): IL1A, IL6, TNF, IL12B, IL2, IL4, IL4R, IL10, IL1B, TBXT, TGFB1, IL1R1, IFNG
